Paper: PMC6256176
Gene lists read by software from the paper's tables and supplementary files (Rummagene). Names were converted to human gene symbols, whatever the organism studied; row order is not kept.

Column: Data_Sheet_1.docx-1-Unnamed_0
Caption: point for the effect of LPS on expression of genes involved in calcification (Groups 3.**1**)  Click here for additional data file
Genes (7): BMP2 CNN1 ICAM1 POSTN RUNX2 SMN1 THBS1
